Paper: PMC8577723
Source: Rummagene, which extracts columns of genes from supplementary tables. Genes are given as human symbols even where the study used another organism, and not in the table's order.

Column: Data_Sheet_1.CSV--ID_REF
Caption: GSE36961 are illustrated in Figure 5, and the original data are presented in the **Supplementary File**  Click here for additional data file
Genes (5): CYBB, ACKR3, AGTR1, JUN, CCR1

Column: Table_4.XLSX-supplement_file_1-information_a-node1
Caption: Click here for additional data file
Genes (43): IL2RG, CCL2, SYK, AGER, CTSS, CD8A, NOD2, IRF5, ITK, ITGB2, FCER1G, CYBB, PRKCB, IL15RA, CD86, FPR1, CCL11, CSF1R, FCGR2B, SPP1, TLR1, FCGR3A, HCK, C5AR1, CCR1, CD14, KLRK1, BTK, CTSB, S100A8, JUN, IL18, EDN1, JAK2, HMOX1, AGTR1, PIK3R5, TNFRSF8, PLAU, RAC2, C3, IL18R1, LIF

Column: Table_4.XLSX-supplement_file_1-information_a-node2
Caption: Click here for additional data file
Genes (43): TLR7, C3AR1, PLAU, PRKCB, JAK2, TNFSF8, PTAFR, IL10RA, PRF1, CD8A, C5AR1, OSMR, JUN, LILRB3, HCK, RAC2, CCR1, KLRK1, LIF, VAV1, PIK3R5, SYK, FPR1, PLAUR, ITK, IL18, OASL, TLR2, PTPRC, FCGR2B, FCGR3A, S100A9, MMP9, IL18R1, IL1R1, ITGB2, EDN1, SOCS3, TYROBP, WNT5A, IL2RG, TLR1, FCER1G

Column: fcvm-08-752559.nxml--Unnamed_0
Caption: PPI network are listed in Figure 3C, and the detailed information is listed in **Table 1**  The detail information of the top-20 immune-related genes with most adjacent nodes in protein-protein interaction networkC3C3AR1FCER1GITGB2GPR17PENKSYKFPR1VAV1PTAFRAGTR1C5AR1CCR1SSTR2CYBBCCL21EDN1ACKR3JUNCXCR6
Genes (20): GPR17, AGTR1, CCL21, C3, CCR1, SSTR2, ITGB2, C5AR1, JUN, CXCR6, ACKR3, EDN1, CYBB, VAV1, C3AR1, FCER1G, FPR1, PENK, SYK, PTAFR
